Paper: PMC4741880
Source: Rummagene, which extracts columns of genes from supplementary tables. Genes are given as human symbols even where the study used another organism, and not in the table's order.

Column: oncotarget-06-40068.nxml--Cytokine
Caption: There was difference between gene expression profiles of SYY treated LX**2**  Cytokine secretion of aHSCs after treatment with SYYTGF-β1MMP2IL-10IL-12IL-2PDGFEGFVEGFHGFTNF-α
Genes (6): EGF HGF IL10 IL2 MMP2 VEGFA
